Source: Rummagene, which extracts columns of genes from supplementary tables. Genes are given as human symbols even where the study used another organism, and not in the table's order.

Genes (19): BCL2, CCL1, CD70, CSF1, CSF2, CXCL9, DPP4, DUSP4, IL1A, IL2RA, LIF, LTA, LTB, OSM, PBK, TNFRSF18, TNFRSF4, TNFRSF9, VCAM1
Column: koni-08-02-1532764-s001.docx-1-10-fold_Increased_Expression
Caption: Supplemental Material

Paper: PMC6343815
